Paper: PMC9388303
Source: Rummagene, which extracts columns of genes from supplementary tables. Genes are given as human symbols even where the study used another organism, and not in the table's order.

Column: JEPH2022-7520510.nxml--Number
Caption: multiple industries, and industry services select trade data from the UNCTAD database [4] (see **Table 2**)  Industry divisionC1C2C3C4C5C6C7C8
Genes (6): C6, C5, C7, C4A, C3, C2
